Source: Rummagene, which extracts columns of genes from supplementary tables. Genes are given as human symbols even where the study used another organism, and not in the table's order.

Genes (5): RPS17, RPS18, RPS19, RPS24, RPS25
Column: v1.xml-Table_3-Study_ID

Paper: PMC13790018
